Paper: PMC8599430
Gene lists read by software from the paper's tables and supplementary files (Rummagene). Names were converted to human gene symbols, whatever the organism studied; row order is not kept.

Column: Table_2.DOCX-0-Genes
Caption: 2021; Ye et al., 2021; Zhou et al., 2021, and they are presented in **Supplementary Table 2**  Click here for additional data file
Genes (33): AIM2, CASP1, CASP3, CASP4, CASP5, CASP6, CASP8, CASP9, ELANE, GPX4, GSDMA, GSDMB, GSDMC, GSDMD, GSDME, IL18, IL1B, IL6, NLRC4, NLRP1, NLRP2, NLRP3, NLRP6, NLRP7, NOD1, NOD2, PJVK, PLCG1, PRKACA, PYCARD, SCAF11, TIRAP, TNF
